Paper: PMC13508990
Gene lists read by software from the paper's tables and supplementary files (Rummagene). Names were converted to human gene symbols, whatever the organism studied; row order is not kept.

Column: v1.xml-Table_2-Gene
Genes (5): ACACA ALOX5 GAPDH NOX5 PLA2G4A
